Paper: PMC10031043
Source: Rummagene, which extracts columns of genes from supplementary tables. Genes are given as human symbols even where the study used another organism, and not in the table's order.

Column: fgene-14-1152398.nxml--Enzyme
Caption: level of maintaining genome integrity, Fe-S-containing enzymes are necessary for this process to occur (**Table 1**)  [4Fe-4S] cluster enzymes involved in DNA metabolismPOLAPOLD1POLE1XPDFANCJRTEL1DNA2DDX11/CHLR1PRIM2MUTYHNTHL1
Genes (10): BRIP1, DNA2, ERCC2, MUTYH, NTHL1, POLA1, POLD1, POLE, PRIM2, RTEL1
